Paper: PMC1578570
Gene lists read by software from the paper's tables and supplementary files (Rummagene). Names were converted to human gene symbols, whatever the organism studied; row order is not kept.

Column: 1471-2164-7-172.nxml--Gene
Caption: PCR primers were designed for **3**  Supplemental genes investigated by RT-PCR for differential xpression. See Methods for abbreviations and Table 2 for explanationsCOL1A2ITGB1COL6A2TAGLN2CTSSMORF4L1GPX3EndoglinRPL9CSRP1RPS4XRPL10aRPL6PPIBANXA2JUNBRPL17TPM2LumicanMMP2PerlecanRPL41GPX1MMP13GAPDHRARAITGA5BMP1GPX7LRP1COL4A2GPX4IBSPRPL29S100A4ID1KDELR2MMP9LRP10HDGFCOL6A1CTSDCTSKID3KDELR3MMP19TCF4CST3
Genes (44): ANXA2, BMP1, COL1A2, COL4A2, COL6A1, COL6A2, CSRP1, CST3, CTSD, CTSK, CTSS, GAPDH, GPX1, GPX3, GPX4, GPX7, HDGF, IBSP, ID1, ID3, ITGA5, ITGB1, JUNB, KDELR2, KDELR3, LRP1, LRP10, MMP13, MMP19, MMP2, MMP9, MORF4L1, PPIB, RARA, RPL17, RPL29, RPL41, RPL6, RPL9, RPS4X, S100A4, TAGLN2, TCF4, TPM2
